Gene lists read by software from the paper's tables and supplementary files (Rummagene). Names were converted to human gene symbols, whatever the organism studied; row order is not kept.

Genes (577): RPS27L, UBR2, PSMB4, ZNF592, SORT1, SUCO, TNRC6A, CMPK2, IFI44, RPS10, PROS1, SNED1, UBE2R2, PIN1, TPRKB, PTRH1, DNPH1, SVEP1, XAF1, CHST7, PRDX2, EIF6, LYAR, PPP2CB, HEBP2, UROS, CLEC16A, NIFK, MAGED1, INPP5A, LMBRD1, ORC4, RPRD2, CNBP, PUM2, DENND4A, PHACTR2, PAFAH2, LLPH, GALNT12, NAV3, NUTF2, FAM8A1, HERPUD1, CSRP1, CCDC138, IMP3, METTL15, SECISBP2L, PEF1, PTPRM, CPNE2, ACTR8, GUK1, NUP35, PSMB6, CDKN1B, PRRT3, ZNF346, CUTA, EIF4EBP1, CDKN1A, PFN1, SLC44A1, PPTC7, POLD1, EFNB2, NSRP1, ALDH3B1, NOP10, SGCB, FRMPD3, CLASRP, ABTB3, MCM6, LACC1, GYG1, PZP, TMEM222, EEF2K, KRT6B, TMEM200A, NHERF1, SLC16A1, SERPINB1, TMEM165, WDR3, PSME3, RAP1A, PSMA3, GALC, DZIP1L, TIMM8A, PALD1, MT-ND6, C1GALT1C1, PSMB3, TUBA1C, SERPINB9, TMEM50A, PUM1, RPS27A, AFTPH, ZCWPW1, PTK2B, F13A1, NOL12, RHOBTB3, MBOAT2, PNPT1, SLC25A16, LRRC41, KLHL15, RNF113A, UPF3A, ANKRD50, UBE2G2, DHX8, DCP1B, MARCHF6, SF3B5, TEFM, PIWIL2, YME1L1, CCDC185, STXBP2, ANKRD52, RRM2B, XTBD1, PITPNM2, TMEM201, GTPBP3, NAB2, MAD2L1, MPI, CRYBG3, CLIC4, TPM1, RPS27, TPI1, TMEM143, SLC71A2, SLC35B1, H1-0, NECTIN3, PIAS3, LIMS4, ARF1, SESN2, RBBP7, DERL1, VMA21, KLHL42, TAGLN3, PSEN2, ABT1, B3GNT9, GALNT4, FLCN, CCNH, TMEM254, LETMD1, TARS3, NRSN2, SLC39A6, TM4SF1, TAB2, FITM2, POTEE, SELENON, CCDC102A, NUDT9, RCBTB2, RFLNA, RMND1, UPRT, PRSS3, TNFRSF12A, CHST3, LDHB, TPK1, PEX14, IMPA2, CHTOP, HDHD2, ALKBH5, MT-ND5, CA13, TIMP2, MCFD2, NEB, DLC1, TOMM6, TASOR2, STK11, H2AC20, NDUFAF5, TNFRSF19, PSMB10, IAH1, NUBP1, PPP3CB, RIN1, LAMA5, TECPR1, NSUN5, PLP2, SLC35A2, PET100, CLDND1, SLC25A25, RWDD4, VLDLR, FAM76A, MGAT1, ASPSCR1, JAK2, DAPK2, PCNT, RMDN1, EIF3D, RAPGEF2, GAN, GEMIN2, CYP2U1, NOL4L, RPL38, CD2BP2, SGCE, PNPLA8, SIAH2, STK38L, KIAA2013, MCEE, RETREG2, LMTK2, RPL37, KCTD10, SLC29A1, GTPBP2, RPS17, ARID1B, ABCA3, MAP2K6, CENPV, B2M, STARD4, TUBA8, TMEM164, FAU, PIK3C3, DSC2, ICMT, ZNF273, NPM3, NLRC4, GTF2E2, UBE2A, MRPL23, STRN4, CHIC2, GNAI1, RIDA, CCDC51, AMOTL2, RAP2A, NCK2, RPL29, DKK1, SLU7, CD59, DDX19B, OSBPL2, PLSCR1, MED27, ABCF3, SCARA3, IRF9, RHOC, EVA1B, YBX1, ZBTB18, MTMR3, DCLK1, FCHSD1, GDAP1, GINM1, TM7SF3, PSMA6, MGST1, MRPL35, CAVIN1, DDX51, QRICH1, ORMDL1, STIM2, SLC67A2, YIPF1, CDR2, TAF6, TCEAL4, MRPL20, ARMC5, SPPL2B, EIF3M, RPL7A, NDFIP1, MCM7, PLEKHF1, RPL36A, APOC2, ARHGAP32, ZBTB20, AK6, PRDX4, PALM, LARP4B, GNS, UBE2V2, PHF21A, RBL2, GPR180, TNIP1, CALHM2, SULF2, BTF3L4, PAIP2, ZNF800, ELAPOR1, TPT1, NDUFA6, CYB561D2, HDDC3, C1orf50, CEND1, SARDH, DYNLT1, NDUFB4, B4GALT1, MRPL14, APBB2, HAUS5, SERPINH1, PDCD7, RNF121, FAM81A, COL2A1, MGP, MICA, ASAP3, KIF21A, NR2C2AP, HMCN1, CHI3L2, MAP2K4, NDUFAF3, ABO, LRP12, SPCS1, APTX, MTMR2, CEMIP, MRPL3, FHOD3, PDLIM3, NDN, BGN, FMR1, KCTD3, CEP250, COL4A1, FKBP1A, GALNT6, NFXL1, CAD, CTIF, DAXX, NHS, ADCY9, TECPR2, TUBAL3, RPL8, CNPY4, DTX2, GAMT, LIPE, INTS11, CNRIP1, NDRG1, DCUN1D5, SEC14L1, KATNA1, NSMCE2, ANXA5, KLHL36, MPPE1, DES, PPP1R14B, TUBB2A, B4GAT1, C18orf63, SLC46A1, NTMT1, CD58, UQCC2, TRAM2, TNPO2, HSPB7, PLEKHJ1, TAGLN, TUBA1B, H3-7, KIDINS220, H1-3, PSMB5, UBE2N, MPDU1, GABPB1, CYB5R3, SLC4A4, NEK5, CLTCL1, ARPC3, RPL19, SMN1, UBP1, PGP, BAG5, PAXBP1, NDUFAF4, GALT, MTFR1L, PRRC2A, EMC3, TXLNA, PRR14, MCM5, COX6C, SV2A, AGPAT4, TMSB15B, ATP5F1E, TUBA1A, NT5C3A, MBNL2, COTL1, ECI1, EXOSC7, SQLE, VSTM4, PGAM1, ROMO1, FGD4, CAMSAP2, MTMR12, PLTP, IQSEC2, CASP7, KDELR3, SLC39A7, GSTT2B, PSMB2, BBX, C2CD2, ARL10, NVL, XYLT2, PSMA4, ATP5MG, RRP1, MIF, DCD, CASP6, NIPSNAP3B, SPIRE1, TOR2A, ABRACL, WBP4, TMSB4X, NGFR, GTF2A1, ADSS1, APOB, MYD88, DUSP3, HMGN1, MAK16, REEP5, ADPRH, PLCD1, PSMA5, BLZF1, STK17A, LIX1L, SORBS1, ZEB1, APOBEC3C, MAST4, FBXO7, MCM2, IDI1, PPIA, PIH1D1, BCL9L, GAPDH, LAMTOR4, GFER, EIF4H, SLC7A1, KXD1, TRAPPC10, S1PR3, HMGCS1, TENT4B, TXN, TSKU, POLR2M, ATP4A, CANT1, FAM20A, FABP3, MEA1, LSP1, LYRM9, MLX, SRGAP1, MOCOS, RNASET2, IGFBP6, GNG7, RCC2, MAP3K5, CTSV, RGS19, HLA-G, MRPL41, MRPS33, CDKN2C, CSTB, DNAJC21, PHPT1, MT2A, SMIM15, KIF1B, ANKIB1, FURIN, NUDCD2, PNPLA2, EEF1A2, VPS4A, ATE1, TSLIG3C, AOC3, ABI2, NALCN, RNF7, CCDC158, GOSR2, ZFP36L2, GTF2B, ZNF713, CHST2, PHAF1, H1-2, MT-ND2, FAM114A1, PDK3, USH1C, MED21, DPY19L1, CCDC18, SLC34A3, HNRNPA1L2, PPP1CC, PPDPF, MT-CO1, LAMA2
Column: 11010_2022_4609_MOESM3_ESM.xlsx-0day-Gene
Caption: Supplementary file3 (XLSX 131 kb)

Genes (560): APOC3, SRPX, NPR3, COX7C, POLR1H, WDR46, ZC3H4, SLK, DDT, CDKN1A, AP5Z1, KIAA2013, FABP5, RGS10, RASA3, PC, SDC4, CASP9, ABCA3, TPT1, EPHB2, HAT1, SSR1, TAOK3, BST1, CWC27, HNRNPH2, OSBPL2, ACTR8, ZNF830, SLU7, COLEC12, ERC2, CCK, TIMP1, HK2, NDRG1, ALG5, GPR107, DNAJC21, EVA1B, CDAN1, MEA1, CASP6, H2AJ, RPS29, SIRT5, ECSIT, LANCL1, PDCD4, BLZF1, PTMA, LOXL1, PTPRG, HJURP, POLR3C, SYNJ2BP, NLRC4, GSKIP, ANAPC13, TNRC6A, DSTN, PHACTR2, H2AC25, NXN, EPM2AIP1, MBTPS1, TMEM179B, ABRACL, ANKRD52, GPAT3, MT2A, PSMB3, LIPE, CSAD, TMEM17, PROCR, CD58, CSNK1E, IRAG1, CMPK2, BCL10, TTN, TRIM24, SRSF7, C2CD2, ABLIM1, CHI3L2, CANT1, OAS1, TNC, DHCR24, PPP6R2, MT-ATP6, GNS, SGCB, BTD, STIM2, SERPINB7, JUN, ENPEP, RFTN2, SLC25A24, SS18, PAIP2, PRKAG2, EEF2K, DDX51, SLC25A48, ACACB, FBLL1, PSMA6, ETFRF1, STRADB, STOM, MPP2, TTC3, AVL9, CEND1, SOD2, JMJD6, SECISBP2L, NPC2, PCOLCE, GPX1, HNRNPDL, HSF1, HACD2, OSBPL5, SLC1A3, DLD, GPCPD1, POP5, PSMA1, ATP5MF, FABP4, CTSK, APOL2, KIF3A, C1QTNF1, CD14, GPR39, PSMA3, LDLRAP1, LETMD1, F13A1, PPIA, NEB, FAS, COXFA4, MAD2L1, SRBD1, MX2, SIAH2, TOR1AIP2, SELENON, GPD1L, TMEM164, PUDP, CACNA2D1, SESN2, CASC3, DPYSL3, H1-3, UBL3, PYCR3, DAPK3, CTSV, GNG5, TNS1, TRIM26, UNK, PTBP3, H1-5, MT1X, CDKAL1, SH3BP5L, XAF1, PLIN2, ME3, AK1, ITPKC, PIAS2, NXT1, ANGPT1, IGFBP5, UNC79, RDH5, AKAP6, PLIN4, TMEM201, PPDPF, CLEC11A, ATP5F1E, DNAH10, SYNM, ILKAP, IGF2, SESN3, UIMC1, GRAMD4, CCDC185, CIAO2B, CBY1, STAT1, NUBP1, USP20, POLRMT, LACTB2, GCAT, GASK1B, GATA6, GUSB, MFGE8, MYO9A, SRSF1, IGFBP6, IFI30, ECE1, POLR2M, RSL24D1, FHL2, NOL10, SYNPO, STK17B, DMD, ZMAT3, PALD1, SELENOI, VCAN, TRIM33, KAZN, SLC27A3, ADPRH, TARDBP, LDLR, CHMP1B, GLB1, TWF1, UAP1L1, NTMT1, TMEM45A, ALG8, NT5E, TF, SRXN1, PPP1R14B, TMEM222, NGFR, RPLP1, PSMA7, ELOVL5, NSMCE3, C6, TBC1D16, ARHGAP23, OLFML3, AP4S1, APOC2, DDX60, URGCP, CHPF2, SMOC1, GTF2E1, COMMD10, MRPS17, SH3PXD2A, CCDC18, TUBA1C, SNAPIN, CTSD, TMEM205, NEDD4L, GSTT2B, NCAPD2, SYNE3, LRIG1, NOL4L, CALHM2, FZD1, OGFOD1, RBL2, VARS2, SPATA9, ABCD4, PSMA2, PLEKHA4, CLEC16A, USP28, NID1, C1QBP, MDK, SPPL2B, MXRA8, NHS, NDN, LAMP1, SLC30A7, PLTP, PSMB2, COX6A1, AREL1, APH1B, ACSL4, KLHL42, CEP97, PUM2, STK11, DAP, ANKS3, FUCA1, MINDY2, SYT11, SNCG, SLC26A6, GNG7, TASOR2, LIMD2, MSH3, CFAP36, DUSP12, BCAT1, CLDN11, ATP6V1C1, ARL4C, PRKAR2B, EPHA4, PRCC, HADH, MTARC1, USP30, CD2BP2, SCD, GPRIN1, TXLNA, TMBIM6, VPS25, DES, FGG, CUTA, MAP3K2, PI4K2B, ELL, HLA-DRA, GFER, TMEM115, ADAMTSL4, AOC3, BCL2L13, POLDIP3, FASN, HEXB, XTBD1, PTX3, C1orf21, JAK2, ORC4, MRGPRF, COL3A1, TTBK2, BICC1, RIN2, COL2A1, AP4M1, EIF1B, CLMN, DOCK4, FAM89B, TSPAN6, PLEKHA2, ITPRIP, TRMT1L, ASPSCR1, FBXO7, ALDH2, SECISBP2, HDHD2, LPIN1, CAT, ABI2, C9orf72, TRIM27, LAMA5, DCD, APOB, PLBD2, TBC1D20, GLRX, LRSAM1, CTHRC1, PCDH18, ENG, HAS1, CLASRP, PLEKHA5, RWDD4, ANKZF1, MED17, SVEP1, GALNT6, NUTF2, UBE2D3, HSPA4L, HMGB3, STAT5A, DNAJC5, TRIM41, ADIPOQ, FUS, CMTM4, GOLGA6L2, MTURN, DNAJB5, LAMP2, CDH6, RING1, ADISSP, SEC14L1, FN3K, GPD1, H1-4, TMEM219, PLSCR4, FGD4, CCDC138, TMA7, PLAAT3, CCDC91, LIMCH1, PSMB7, MAPKAPK3, GJA1, ATE1, HP, CDR2L, MAP3K5, PHLDA3, CYB5A, OSBP, CPM, EIF4E2, ATAT1, RBFOX1, MRO, ZCWPW1, ADCY9, SMIM15, TRIM23, DDR2, SLC39A1, THBD, SNX7, PLIN1, SLC44A1, JAK1, EXOSC9, ZSCAN18, RNASEL, C2CD2L, FMN1, CNNM3, KHNYN, NFASC, TXN, BMPR1A, H1-2, ITGB6, FADS3, MLH1, IFITM3, MTMR2, H3-7, CEP170B, NCK2, GK, NDUFB1, CD200, APOE, RETSAT, PRRT3, TUBB, URM1, DYNC1I1, TP53I11, NUDT4, SP110, FCHSD1, AFTPH, PHF1, NDUFB8, FYTTD1, KBTBD4, PREP, RFLNA, FAM107B, CXCL12, ATOX1, CBFB, SIKE1, MSRB2, WDR33, ZBTB20, HSPB7, BAD, ZC3H11A, KBTBD11, LMOD1, DDX10, KLHL15, SELENOH, SDCCAG8, SLC16A2, H6PD, PHPT1, UBE2L3, CASP1, CGREF1, ATP11A, SERPINB6, MILR1, TRAM2, KMT2A, ZNF384, WDR3, FBXW9, MINDY1, PSMA4, ATP4A, CDA, SNRPE, ISG15, DTX2, TMEM100, INPP5A, PPIC, STXBP4, ADH1B, FTL, SMARCD1, NRAS, ALG10B, RAC2, MGP, CALM3, PDGFC, TUBA1A, IFI44, TSLIG1, API5, TUBA1B, FAM20A, UBA7, ATP5MG, PECR, RNF7, NDUFS3, RRM2B, TBL1XR1, CYP1B1, XYLT2
Column: 11010_2022_4609_MOESM3_ESM.xlsx-7day-Gene
Caption: Supplementary file3 (XLSX 131 kb)

Paper: PMC10209303
